Paper: PMC5727488
Source: Rummagene, which extracts columns of genes from supplementary tables. Genes are given as human symbols even where the study used another organism, and not in the table's order.

Column: 41598_2017_17730_MOESM4_ESM.xlsx-min_score_90-Unnamed_1
Caption: of chicken SOCS1 extending to within 2 bases of the transcription-starting site (Supplementary Table **3**)  Supplementary Table 3
Genes (38): NKX3-1, FOSL2, NR4A2, NRF1, CEBPA, NFATC2, EGR2, MAFK, FLI1, ARID3A, NFIC, THAP1, FOXA1, FOXI1, MEF2A, REL, E2F6, EGR1, RFX5, FOXC1, STAT3, MEF2C, NHLH1, SPIB, FOXL1, KLF5, SOX10, E2F3, NR3C1, SP1, DUX4, TFAP2C, CREB1, TF, CEBPB, ZNF354C, SRY, YY1

Column: 41598_2017_17730_MOESM4_ESM.xlsx-min_score_80-Unnamed_1
Caption: of chicken SOCS1 extending to within 2 bases of the transcription-starting site (Supplementary Table **3**)  Supplementary Table 3
Genes (104): TFAP2A, THAP1, PBX1, ARID3A, FOXL1, SOX10, MAFF, FOXP1, EGR1, ELF1, HNF1B, NFYB, REL, NHLH1, ESR2, HNF4G, NFATC2, SP2, BRCA1, JUND, CEBPB, SOX9, MEF2A, RUNX1, STAT3, ELF5, MAFK, RFX2, GATA2, EGR2, RUNX2, SPIB, ZNF263, HOXA5, INSM1, TCF7L2, SREBF2, RELA, E2F6, DUX4, ELK4, ZEB1, ZNF354C, GABPA, TEAD1, USF2, YY1, EHF, JUNB, TP53, KLF5, TBP, HNF4A, NR4A2, FOXI1, MEF2C, PRDM1, TBXT, GATA3, CDX2, HLF, E2F1, E2F3, SP1, CEBPA, RFX5, E2F4, ELK1, STAT1, FOXC1, FOXP2, NKX3-1, FOXD1, FOXO3, JUN, HNF1A, TFAP2C, FOS, NRF1, FOXA1, CREB1, SRY, PAX5, NFIC, SRF, NR3C1, TF, USF1, NR2C2, FOXH1, NFKB1, FOSL1, FOSL2, TP63, HSF1, EBF1, NR2F1, ESRRA, AR, FEV, SREBF1, FLI1, FOXF2, POU2F2

Column: 41598_2017_17730_MOESM2_ESM.xlsx-a_CEF_IFNa_6h-Gene_Symbol
Caption: Comparison of untreated CEFs and DF-**1**  Supplementary Table 1
Genes (174): PIGA, POFUT3, RSAD2, ASS1, GCH1, SMC6, MOV10, NAAA, TMEM168, BATF3, TJP2, BFAR, CYBRD1, SOCS1, EIF2AK2, TRAFD1, CAMKK2, DHX58, SLC15A1, BCO1, ANGPTL7, TRAF5, MAOA, NMI, OLFML1, PATL2, SNX10, IFIT5, EDNRB, VCAM1, B3GNT4, SAMD9L, CALCOCO2, TLR3, B3GNT7, EFHD1, IQCK, BCAP29, PYURF, SLBP, EIF4E3, NBN, EPSTI1, CCL20, DNAJC13, KLHL10, OTUD4, FAM149A, USP18, RGS22, DNAAF11, PRPS2, STOML1, NAMPT, PARP14, MSX2, TTC3, MXI1, RASSF5, IRF1, ASPG, MX1, RNF19B, DDX27, ARHGAP32, SMC5, IFI35, ZDHHC4, ADAR, C1QTNF6, LY6E, TAP2, NT5C3B, IFIH1, TCERG1L, PXK, PPFIBP2, OGFR, SAMHD1, TUT4, ACSL5, NKTR, IL15, STING1, CTSS, TRANK1, ASPA, ANGPTL1, PCDH10, RFFL, ARHGEF28, PML, MAN2A1, PARP12, LY75, ANKFN1, TAP1, LY96, FNDC3A, UPK3A, ZC3HAV1, GKAP1, GASK1B, PHF11, RPA3, CMPK2, KIF5C, E4F1, CARD8, ATP6V1G3, RNF213, MALL, LRATD1, CALHM6, GFPT2, PLA2G6, MLH1, COL9A3, IRF8, TGM2, SPOCK1, ACBD7, IFI27L2, GABRA5, ARHGEF18, TAPBP, OASL, CNP, JPH1, RBM43, LYG2, PROK2, SLC35F1, ETV7, APAF1, DDX60, LMO2, B2M, IRF7, PDCD1LG2, GGT5, NCOA7, WDFY2, ERAP1, MYD88, VAT1, USP25, RLN3, ANGPT1, ARHGAP8, SLCO4C1, C1R, MITD1, PTGES, ZNFX1, ANKRD9, CD274, TRIM25, PARP9, STAT1, SMCHD1, PRMT8, CCL19, JAM2, KCNJ5, FANCA, PFKP, RHOC, CASP7, EPB41L3, ATP8A1, FMR1, PCSK2, DRAM1

Column: 41598_2017_17730_MOESM2_ESM.xlsx-b_DF-1_IFNa_6h-Gene_Symbol
Caption: Comparison of untreated CEFs and DF-**1**  Supplementary Table 1
Genes (87): ZDHHC4, LPAR6, LY6E, CMPK2, IRF1, PARP12, KLHL10, DHX58, CD274, RLN3, VAT1, FAM149A, IRF8, PRMT8, PARP9, ADAR, NT5C3B, MOV10, EIF2AK2, TRANK1, SAMD9L, STOML1, CH25H, TNFAIP6, SPTBN5, C1R, IFIH1, CMTR1, ERAP1, ZC3HAV1, KCNJ5, SMCHD1, PHF11, TRIM25, TLR3, LY96, TRAF5, IFIT5, LMO2, FOXG1, APAF1, SNX10, TRAFD1, IFI35, MYD88, USP18, RNF19B, ATP10A, EPSTI1, TNFRSF1B, HELZ2, CKB, PIGA, CNP, STAT1, MSX2, PARP14, BCO1, TAP2, CAMKK2, NFYB, NMI, NT5C1B, DLEC1, GADD45B, MX1, ACSL5, RBM43, MITD1, ATP8A1, TERB1, IFI27L2, C1S, DDX60, PML, OASL, ZNFX1, VCAM1, RSAD2, PXK, OGFR, B2M, TAP1, GCH1, MXI1, SAMHD1, IRF7

Column: 41598_2017_17730_MOESM2_ESM.xlsx-c_CEF_IBDV_16h-Unnamed_1
Caption: Comparison of untreated CEFs and DF-**1**  Supplementary Table 1
Genes (402): MYOZ1, SLC6A15, POPDC3, EIF2AK4, STING1, PTGES, RFFL, RNF19B, COL21A1, UPK3A, STOML1, FMR1, MYOM2, RAB36, METRNL, BIRC2, USP18, GABRA5, MLH1, TIMP4, CD74, PTH, IRF8, ARHGAP8, EPS8, HECW1, CDKN2B, FNDC1, GCH1, PIGA, DLL1, CRMP1, RSAD2, MTUS2, LY96, TNFRSF11B, THBS1, GFPT2, APOBEC2, ASPA, MCOLN3, NAAA, FGF13, PYURF, MAN2A1, CTSS, HSPB2, ZNFX1, ANGPTL7, MYH15, GASK1B, CAMKK2, SRL, CITED4, ALPK1, SLBP, ETV6, MINDY3, FRMD3, IRF6, OSTN, EFHD1, NOS2, ACTA1, RLN3, SLC7A5, SQOR, CASP7, OSMR, BCO1, ARHGEF28, MUC13, ISL2, CAV1, FBXL13, SMCHD1, FABP4, BATF3, CGAS, CRYAB, CYP3A4, MMP1, STEAP4, TAAR1, SMTNL2, LYG2, LACC1, TRAFD1, RFK, ACTC1, ORC1, B3GNT4, TAPBP, SMC5, CHAC1, C1QB, ANGPT1, DDX4, CAMK4, TAP1, IRF1, C1R, PFKP, NCOA7, CDCA7, SMYD1, PPP1R3B, GKAP1, MEGF10, TRAF5, TMEM182, TNNC2, MYOG, RBM43, LRRC39, BCL2A1, TNNI1, OASL, FRRS1, CD83, SGK1, GATA3, FGF18, ASPSCR1, CYGB, COMMD8, ANGPTL1, UGT2A3, GHR, DCX, TFCP2L1, KCNJ5, IFI35, CHAF1B, MYL10, KLHL10, PFKFB3, ATF3, ARHGEF18, CXCL12, B3GNT7, POFUT3, FOXP2, FANCA, SOX7, CRISPLD1, F3, IFNB1, AKR1D1, EIF5B, IFIH1, HELZ2, PCDH10, NKX6-1, GPT2, ZCCHC2, RAPSN, MEF2C, HOXB3, PROK2, CYP24A1, E4F1, MOV10, SDC1, RIPOR2, IRF7, PCDH7, PPP1R14C, HTR2B, AADACL2, NEB, LRATD1, ATOH8, SLC25A29, HBEGF, MYL1, PDLIM3, TCERG1L, TNIP2, GALNT17, TP53INP1, CCL20, MAP3K8, PLA2G6, MSX2, JAM2, SERPINB2, USP25, CD44, CSTA, SPOCK1, CAV3, LRRC32, ACTN2, PDCD1LG2, CD274, GCHFR, ZDHHC4, GGT5, TNFSF10, CAV2, LY6E, AGTR1, PAK5, ADAR, GREM1, RAPGEF5, EMILIN3, VEGFD, MMP7, MYMK, OLFML1, CYP2D6, OGFR, TMEM168, DIO2, SAMHD1, TLR3, ADCYAP1, ATP8A1, DRAM1, ACBD7, IRF2, TUT4, IFI27L2, EPB41L3, GDA, EPSTI1, NBN, RHOC, CAVIN4, DDX60, CASQ2, MALT1, RASSF5, JPH1, BBOX1, ALKAL2, NT5DC2, DHX58, DEPDC7, SYNJ2BP, CCL19, ERAP1, PARP9, PHF11, NAPEPLD, KCTD7, WDFY2, NANP, TNNT2, IL12B, GAK, TNNI2, CH25H, SH3BGR, SMC6, MYOZ2, TUBAL3, DUSP5, MMP10, UCHL1, NR4A2, DOCK11, PSPH, NT5C3B, MME, OTUD4, FHL5, TMEM100, ANKRD9, EDNRB, MALL, CMPK2, HAS2, IFNG, MYBPH, MITD1, STX17, RFC1, TNK2, RGS22, GAS6, SFXN1, RNF213, CHRNA1, IL1B, RFLNB, FGF10, RPA3, IFIT5, ASS1, FGFR3, GEM, FST, SLA, REEP1, GNAZ, SLC1A4, ZC3HAV1, IQCK, TET2, PARP12, ACOD1, TNFAIP3, OXCT1, MXI1, BMF, CNP, ETV7, EPB41, SNX10, ST3GAL6, CALCOCO2, HNMT, CORO2B, C1S, NMI, TRIM25, MNX1, RRM2, COL9A3, ANKFN1, EIF2AK2, INTS6L, VCAM1, PDE4B, SH3BP2, MX1, LEKR1, TRANK1, B4GALNT4, ADORA2B, MYD88, TIFA, CTH, LIF, STEAP3, PATL2, PYCR2, INHBA, CREM, SLC13A5, SLITRK6, ROPN1L, MAP1A, ACSL5, NAMPT, PELI2, STAT1, PAX9, TRAF3IP2, AP1S3, SLC46A2, CALHM6, UVRAG, TTC3, B2M, BARD1, BFAR, PXK, SAMD9L, SDR16C5, TPST2, PPP2R3B, MYOD1, ARHGAP32, PTGFR, TNNC1, TNNT3, NECAB1, TMEM123, NFYB, LY75, SOCS1, IL6, NKAIN4, SHROOM1, NIBAN1, IL17REL, IL13RA2, PML, FKBP1B, FIBIN, KIF5C, CSF3, CX3CL1, NGF, LMO2, AVPR2, LHX9, SAT1, TAP2, TJP2, FAM149A, MXD4, PARP14, TNFAIP6, PRMT8, FAM171B, EEF1A2, VIP

Column: 41598_2017_17730_MOESM2_ESM.xlsx-d_DF-1_IBDV_16h-Gene_Symbol
Caption: Comparison of untreated CEFs and DF-**1**  Supplementary Table 1
Genes (23): GADD45B, RSAD2, PARP14, IFIT5, LY6E, OASL, USP18, IFNB1, MX1, IRF1, EGR1, ZC3HAV1, PHF11, CH25H, PARP12, IFIH1, TRANK1, ZNFX1, EIF2AK2, RNF19B, IRF7, SNX10, EPSTI1

Column: 41598_2017_17730_MOESM2_ESM.xlsx-e_DF-1_Mock_CEF_Mock-Gene_Symbol
Caption: Comparison of untreated CEFs and DF-**1**  Supplementary Table 1
Genes (1466): HACD1, AGAP1, CDH17, DYRK2, SLC24A4, ABCG2, HAPLN1, SPON2, HIC1, LHX8, MTMR2, SLC6A6, TRIM63, CENPT, CDH5, GABRA2, SDR16C5, ARL4C, FABP5, ARB2A, STOM, TIPIN, CENPI, BATF3, GPHN, PPP1R3D, RARRES2, PDGFRA, FLNB, SARDH, EFEMP1, PREX1, CA9, ITGA8, RUMY1, LRRC52, GATA5, PDZRN3, CENPQ, COL2A1, PLSCR1, RECK, FBN2, PACSIN3, IL18, CCDC93, TUBAL3, TBC1D2B, DEPDC1, VAC14, G0S2, KIF18A, GALNS, CYFIP2, ACOT9, ABTB3, STARD13, KLF2, TNNC1, IQGAP2, PLCB1, TP53BP1, IRX2, AKAP7, KCNJ2, CALD1, WT1, OSR2, MPZL2, KCND2, KIF5C, GATM, TNFAIP3, CSGALNACT1, CLDN1, CA2, PLAU, LOXL3, LRRCC1, WNT2B, RAB31, CYP3A4, ENC1, CHTF8, VEGFD, FBN1, HSPH1, NUMB, ANGPTL1, CENPE, PSAT1, LBR, CA5B, EYA2, PRPS2, DBNDD2, ADAMTSL2, WNK2, HOXD13, VIPR2, KCNK2, MBNL2, HSPB2, CCDC126, SLC5A1, TNNT3, CENPL, LRRC17, UMPS, TNFSF4, PIEZO1, ARAP2, IL22RA1, LOX, IL1R1, PIK3R1, TMEM47, ICA1, COL14A1, ITGB5, PAWR, ANKS1B, DGKB, RTN1, ADRA1B, CDCA3, MAB21L2, EPHA3, DNER, PLA2G4A, BUB1B, PARM1, ECT2, EYA4, CYP24A1, BDNF, ATP10A, MCOLN3, TNIK, SNRPA1, EBF3, SGSM2, CENPC, GPR158, SPTLC3, SLC39A6, LMNA, IL17D, IMPA2, POSTN, COMTD1, PTPRE, GNG2, DCX, PDLIM4, SLC9A9, UGDH, RSF1, VWA8, SERTAD2, KALRN, PDZD8, CACNA2D1, COL11A1, CHORDC1, CAPN9, IL10RB, NTN3, BHMT, ITM2C, TRPC4AP, STK17A, NUDT14, CLSTN2, HPS1, TACC1, SFRP1, RBPMS2, TMEM42, SNCAIP, FANCI, HAT1, MYOM2, SULT1C3, ABLIM3, BTG2, ATP1B1, CMTM8, ATF3, SCG3, SMPD3, F13A1, MGLL, DCN, CPA6, HJURP, ANO1, EIF2AK4, MEIS2, CLEC16A, MEF2C, RBM24, FMOD, PAK1, RASGRP3, DHRS3, COL6A1, RFC3, OSGEPL1, NDC1, IL6, PIM3, PPARG, RAI2, RIPOR2, FAH, EML4, TXNRD1, EBF2, EPB41L1, CCDC15, SUV39H1, CD9, FANCA, PLCG1, TTLL11, MEOX2, KIF2C, MYOD1, BUB1, IL17RD, PRNP, MAF, TNNI2, HDAC9, PTPRU, NFIB, DIPK1B, ADAM22, COMP, PLK1, DOCK10, KPNA2, CMBL, IGFBP7, CHID1, DIO3, DSP, RRM1, RNF122, SMTNL2, TMEM132C, AADACL2, MAP1LC3C, SMYD1, SLCO4A1, KIF18B, EZR, BRD2, VSNL1, TNFAIP6, DOCK1, TPST2, TFAP2C, NET1, ACTN2, MMP9, NOX4, TNFSF15, HOXD11, AVPR2, TK1, OIT3, EARS2, NFKBIZ, SCARA5, VNN1, DNAJC1, CAMKMT, NRG1, MYCN, GATA6, WNT9A, ASB5, SERPINF1, SORD, CSTB, CCNG1, RTTN, NDC80, POPDC3, DDT, SPP1, FRRS1, UBE2Z, NUP98, GADD45B, SLC25A15, SACK1B, EEF1A2, SLC8A1, TPM2, FAM180A, ADAMTS17, FHL1, FABP7, NLGN1, NOX3, SCG5, TIMP4, EPHB1, EFCAB14, PLEKHB2, ATXN3, ZMYND8, FKBP1B, PKN3, KIAA0319L, APCDD1L, RYBP, FBXW4, ABCC9, CRISPLD2, WFDC1, MAFA, AGTR2, KCTD12, ZFP92, MND1, CPT1A, CRYL1, CD3E, NDUFS1, PPP1R14C, SH3BGR, TMEM220, REPS2, VRK1, MTHFS, CHRNA1, GALC, MANEA, CEP192, ACSL5, FARP1, CEP152, AP3S2, BARD1, NEK2, SHROOM3, JPH3, ACTG2, LCN8, EXOG, LTO1, PTPRC, METRNL, BORA, NUF2, TCP11L2, MAB21L1, RAD51, BTBD3, CDT1, ANXA7, TENM4, BCL2, CDH2, RHOG, PRC1, ECM2, KIF15, SLC31A1, KCTD7, ANXA13, HELLS, SLIT3, CHODL, UGT2A3, JCAD, TMEM116, ADD3, TCF21, MXRA7, IGSF21, IKBIP, ME1, LY6E, FBXO39, SS18L2, NCAPH, CTNNA2, KRT14, GCHFR, COLEC12, STON1, ME3, MYH11, MALT1, CYP3A7, ID2, PRIM2, ZRANB3, CDO1, SLC36A4, ZNF385D, RAPH1, CENPW, PLTP, RFLNB, FAAH, MKX, PCSK5, TMEM61, COLEC10, ATG13, C1QTNF12, IGFBP2, LUM, TUSC3, MYL10, PAK3, ARNT2, QPCT, STEAP4, TSPAN7, DRAM1, FGF7, COBLL1, DLL1, ANO6, UPP1, ITGA6, VLDLR, SMKR1, SYTL2, ANGPTL5, PBK, NDEL1, PTPN3, MMP7, FAM169A, AKR7A2, MEGF10, KIF4A, LGI1, SLK, SMAD9, SSBP2, LIMD2, HABP4, BLM, CBLN2, REEP1, BNC2, SFRP2, KDM4C, PLEKHB1, ATL1, ARHGAP19, ABLIM2, MYBPH, GLG1, ORC1, LRBA, DEPDC1B, ALCAM, RPUSD1, C1QTNF2, ID3, ADAMTSL1, AMIGO2, POGLUT3, MANSC1, CHDH, CLN6, DACT1, MFAP5, CNP, CNTN4, TRIO, ZBTB38, HS6ST1, MLLT10, MMP23B, XPO1, RCOR3, ATP11B, NR2C1, MCTP1, LPAR4, SUCLG2, AQP1, TBX22, TPM1, FRZB, TMEM108, ARHGEF9, POF1B, ERCC6L, PTGES, CARD11, MXD4, TMEM164, CKB, NECAB1, ALDH1A3, SLBP, OSMR, BEAN1, IGDCC3, LRRC8D, GLRX, DTNA, HDAC11, EAF2, DCK, RAD52, PMP2, CTNND2, HOXA3, ZYX, TSPAN13, SDC3, ERLIN1, HSBP1L1, CFD, HARBI1, CDCA8, HNRNPK, SACK1D, MME, ALX4, DAB1, UPK1B, POC1A, ANLN, SOX4, SULF2, COBL, SH3GL2, KDELR3, TOP2A, TOP1MT, FPGT, EIF5B, SLC1A6, KCTD1, SHLD2, HEY1, DNAAF5, ANKRD50, CPZ, RIN3, GLUL, PLPP3, PLA2G5, E2F8, HOXB3, SLC12A4, CRIP2, SOX18, MSL1, AKR1D1, TOP3A, NID2, IL17REL, FBLN2, VAT1, CGNL1, TMEM229B, SAXO2, GJC1, MCMBP, DNMT3B, CDKN3, CTSC, ZNF593, GAS2L3, FRMD3, ADAM28, NGFR, CNMD, GTF2H4, NDUFA12, GSC, ACOT7, RRM2, CSRP3, RAD54B, HK1, SOCS1, HSD17B10, SLC35F2, CEP295, PDK4, LECT2, UBR5, KANSL3, NDUFB8, METTL4, ANK2, CBX1, NTM, BMP7, GNAZ, LSM14A, MMGT1, NUSAP1, IL15, JAZF1, SLC25A4, EGFL6, FSCN1, ATP2B2, TNMD, FNDC1, SESN1, IRF6, CCNF, LCP1, KCNMA1, CDC20, THBD, CALML3, SLC22A4, MFSD6, MYBL1, TRIM2, SOX9, CHRDL1, NEB, MYBL2, IGSF10, APCDD1, EPCAM, LAMA1, SLC47A1, TNFRSF6B, TSKU, NKX6-1, KIF11, NFASC, FBLN1, ZNF423, PLPPR5, MTBP, PITX2, COL16A1, PRELID3B, KHDRBS3, LIMCH1, HOXB5, ITGBL1, TFCP2L1, TBC1D31, MXRA5, SELENOP, FRMD4B, PRKX, LRRC8B, MYL4, MMP13, PLEK2, PLEKHA3, AASS, IGFBP5, TENT5A, MATN2, BCL2A1, TFAP2B, COL8A1, NUBPL, DGUOK, EMB, COL4A2, RDM1, LPCAT2, DKK2, JADE2, MSX2, ITGA4, SRRM2, ARHGAP15, SGO1, UNC5C, CNN1, SLCO4C1, BRCA2, CDKN2A, TM6SF1, TMEM100, KIAA1217, ACTC1, EN1, PPDPF, TSHZ3, ELN, DIO2, VPS13A, JAM2, SAMD4A, GALNT5, NPR3, ZSWIM7, SHROOM1, NRCAM, DLG3, MYMK, CIP2A, MFAP2, POP1, SLC6A2, AK3, RPA3, ECPAS, NEGR1, KLHL26, RNF7, ANPEP, ROBO2, HBG2, CASP10, MARCKSL1, TTC9, ABCC1, RBP7, STMN2, KLHL8, ROR1, UCHL1, TOM1L1, THBS2, SNRPB, CLDN5, HVCN1, CCL20, LRRC32, DDX4, FGFBP1, PKIA, MCPH1, ESRP2, ZNF521, TNNC2, DUT, SPARC, TRIP13, PERP, GPX7, TGFB2, TET1, SNIP1, DLX5, HES1, KIF2A, IBTK, CXCL14, ZDHHC2, TMTC1, MAP3K8, FBXW8, CKM, CPNE4, KIF14, EGR1, PLXDC2, CENPN, FGFR2, LRRC49, CENPF, NBL1, TRIM55, MMP10, ETFBKMT, MAFB, LSP1, CDS1, SLC6A15, RMDN3, ANAPC5, TPT1, SPAG5, CYP1B1, TCHP, CASQ2, KRT15, SEMA3F, FLT1, DBF4, ADAMTS2, NPY, ST6GAL1, CH25H, AASDHPPT, PTH1R, TFPI2, OXSR1, SMPX, PSCA, DLGAP5, NPTX2, ITGA11, PPP1R17, RACGAP1, FST, LDB2, FGF18, DNAJC5, MCM5, RASGRP1, FABP4, PARVB, SELENOW, WNT5B, CKS1B, ITIH5, SLC2A10, PHF14, TENM2, GDPD5, CDH1, ORC6, NID1, STEAP1, SOD3, UNC45B, FAM20C, YWHAB, SCHIP1, TOP2B, CWH43, IL1B, KERA, LRIG3, TYMS, NCKAP1, AGRN, PDE4B, TEAD4, SCG2, GAS2, MUSTN1, DCLK1, MAP2K5, TMEM121, RARB, NTNG1, TMEM67, GSTO1, OSR1, LAMB1, TNNT2, IL31RA, PAOX, RASGRF2, CTHRC1, TMEFF1, CD24, OGN, RASSF9, PDE7B, ST8SIA6, GNL3, PTER, STN1, CCNA2, PDLIM1, NCKAP5, MPP7, ADGRL2, PRICKLE1, CD34, NUDT6, LMBR1, VCAM1, PAPSS2, EFHD2, ENTPD2, PDRG1, ACSL1, ELOVL4, C1R, NKX3-2, MYOF, FIGNL1, NEMP2, DSCC1, SDC1, RBL1, MYOM3, RARRES1, KIF21A, TSPAN8, PFKL, SLIT2, PTGFRN, LHFPL5, ABI3BP, ANGPT2, GPT2, CORO1C, SYTL4, LTBP1, RIF1, ADSS1, SOX17, PLAAT1, PFKM, EXO1, C1QB, GREM1, SERPINI1, SLC44A1, SERPINB2, YPEL2, KRT19, PTGDS, ZMYM2, TGFBI, PLBD1, TPX2, INHBA, MAOA, ABCA8, OAT, SGK1, UBAP2, CKAP2, ACTA1, FZD4, ELOVL6, NRP2, PTGS2, PYGB, KRT7, DLC1, ASAP1, NEDD9, ST3GAL6, CDKN2B, DKK3, ALDH7A1, PIP5K1B, SEMA3A, CBR4, PAM, NADK, TOX3, NOTUM, ZW10, CYBRD1, FILIP1L, ISL2, CDK1, SLITRK2, ANKRD1, RGS13, CORO2B, FEN1, SLA, ARRDC1, CRYAB, STRBP, AKAP12, RAPSN, DYNLL2, CTSA, PPEF1, AFG2B, PSMD3, SPI1, FGF9, GRAMD1C, KIAA0408, LRFN3, MGP, ASXL3, TERF1, GHR, CLXN, HECW1, TLCD1, ABHD17C, KRT5, PLPP4, PTN, OSGIN2, SSPN, PHEX, TM9SF4, BCL2L1, EPB41L4A, PIK3CD, MMP27, CCK, CARMIL1, KIF23, LMO2, CA10, FBLN5, MOB2, LPAR6, ARHGAP11A, SAXO6, CHKA, GLT1D1, RASD1, PROX1, SPTBN5, TMEM204, LSAMP, SLC35F1, ZWILCH, FGFR3, PLIN2, PROM1, NDUFS3, TEKT5, PCDH7, GNG10, CRABP1, MRPS6, HOMER1, SFTPA1, KLHL42, TWIST2, HS6ST2, MAP3K1, PCOLCE2, IFT52, MIS18A, LIN7B, OLFML2B, C4A, MYOZ2, CENPM, RIPK4, GMNN, BCKDHB, RASD2, CPAMD8, C1QTNF6, CAD, PECAM1, RHOU, RBM38, MAMDC2, SLC22A5, CTTNBP2, ACE, PCNT, ABCA3, CLC, CADM3, RASL11B, NUP160, WIF1, COL4A5, TRMT11, FMN1, PHLDB1, SMC2, UBE2T, GBX2, PHLDB2, ARHGEF3, ANO3, FGF16, PKP2, P3H3, APOA1, PDGFC, NUDT1, HEPH, FOLH1, E2F1, RPL22L1, PDE5A, COL21A1, NPHP3, ADPRS, RALGAPA1, DTL, NKAIN4, RTEL1, NCAPG, THBS4, SLC39A8, FBXO6, DOK7, RUNDC3B, SLC16A1, BTN1A1, DACH1, DCTD, FUCA1, GCG, SALL1, ATOH8, DNTTIP1, WNT5A, BMP5, FNDC5, UAP1L1, NACAD, COLGALT2, CCDC3, CFAP36, LINGO1, DUS2, TPPP, LUC7L3, PIK3IP1, FAM168A, KRT23, ERICH1, IL13RA2, DPP4, HHIP, UHRF1, ACOD1, KLF1, KLF12, DNA2, ZCCHC2, FADS2, CHST2, VWA1, ILDR2, FBP1, INPP5F, GSTA3, PTPRK, PLPP1, FGF10, NEURL1, FZD8, ST3GAL1, ROPN1L, HOXD10, LHFPL6, CADM1, MYH15, SRL, OSTN, RPL21, ITGAV, FHIP2A, SLC17A9, UGCG, TRIB2, RSPO3, NSMCE3, CLEC3B, ZDHHC13, MSH6, PCSK6, TF, MIS12, SHC4, HPGD, KLHL41, SEMA3D, ST3GAL5, S100A4, ZIC1, SLCO5A1, DIAPH3, CRISPLD1, CASP3, CPM, BCL11A, KNTC1, RASL11A, MT3, CAB39L, DUSP1, DDAH1, DNMT3A, FAS, ARMC2, BHLHE40, MASP1, GPX3, IL33R, DNAJC12, BIRC5, NEK7, MCM10, EDIL3, FGFRL1, FAM20A, SMURF2, CDH11, TBC1D4, UBASH3A, CREG2, RTN4R, DPP7, COTL1, SST, SPINK5, PCDH10, GTSE1, NEK3, FHL2, ITGB3BP, MYH10, MYLIP, ADAMTS9, CD4, VPS13B, EDNRA, NEK4, NUDCD1, UBE2D3, NME3, SNX10, B3GNT2, CEP55, RLF, MFGE8, NFE2L1, LGR5, PENK, PTH, EMILIN2, TNNI1, VIP, COL5A1, TUBGCP4, HNMT, SLC30A4, HOXD8, ADAMTS12, JPH1, PRTFDC1, SKA3, HOXD12, PRSS35, EGFR, FZD1, ALOX5, RRM2B, IMMP2L, MOG, DGKH, S100A11, LHX9, CADM2, WDFY2, HOXD4, F10, GINS1, CD36, PORCN, CAT, DIDO1, RAB36, TMT1A, GABPB1, BRCA1, ASPN, HTR2B, ABCC3, TTK, AP1S3, ANGPT1, KANK1, HHIPL1, NUP35, RBP5, TPD52, SRI, FMN2, RGL1, ACSS3, COL5A2, RORA, RAMP2, PIEZO2, IKZF2, CP, GIT2, TOMM34, LYZ, TGM2, FIBIN, TUBB1, NEXN, TMEM200A, RHBDF1, LRRN1, CKLF, GRTP1, MGAT4B, NDRG3, ENPP2, SIM2, MTFR2, GAS6, CPQ, APOBEC2, LAMA4, CALML4, PPFIBP1, SLC25A37, AURKA, TNFRSF1B, NELL2, GPC1, CAMK2A, UBTD1, FN1, TMEM26, COL12A1, KRTAP10-4, TBC1D8, TMEM182, FILIP1, LAMA2, MYLK, HAUS1, ALDH1A2, RGN, FTL, RAB3IP, PLAC9, RERG, PTX3, GLTP, SULF1, SDHD, SNAI2, MCM6, MYOZ1, EPHA7, SEMA6D, PSMC3IP, CFI, CAV2, PLXNA4, KRT6A, ATAD2, ANOS1, NASP, SDHAF3, CAV1, TSHZ2, WDR76, KCNMB1, TNC, CCBE1, EPB41L3, FUBP1, NEBL, RUFY1, SELENBP1, DMD, ASPM, AHNAK2, RAPGEF5, HHEX, SNTB1, SHCBP1, ESPL1, SYPL1, FANCL, SCX, CLIP4, HTRA3, NRXN3, RDH10, PTP4A1, SAMD12, PPL, CAPN2, EBF1, CCND3, COL3A1, HPS5, BMPER, CCNE2, MYL1, HIGD1A, C1QTNF4, MCM3, CLSTN3, MYOG, CSRP2, BRI3BP, VCAN, OLFM3, CAV3, BDKRB2, NCAM1, LFNG, ADH1C, SVEP1, RIC1, PTPRD, PYROXD1, EPM2A, SFR1, KCNQ1, HTATIP2, EMILIN3, STIL, TRPV6, FABP3, CENPU, CCDC85A, FBN3, CAVIN4, F3, CTSS, DNAJC3, CENPO, SLC13A3, NPL, GEM, TGFB3, CYP1A1, ATR, OTULINL, PRR11, HAUS8, CIAO2A, TPRN, COL24A1, STARD4, NEIL1, MPP1, PBLD, FGF13, TSPAN2, BMF, COL1A2, SERPINE2, NPNT, ARG2, MDK, BRD1, CEMIP, PTTG1, CAMK4, ENTPD1, ANK3, SEMA5A, RAB11FIP1, DACT2, TRABD2B, CCDC80, SLC35F5, WNT11, PDPN, CYP4V2, MYBPC3, ITPR1, CCN4, ITFG1, GPX8, EDN2, SMPDL3A, SNAI1

Column: 41598_2017_17730_MOESM3_ESM.xlsx-e_Transcription_factors-Object_name
Caption: in cell growth and apoptosis, STAT-related transcription factors, NF-κB-related transcription factors (c-Rel, NF-AT1 & **2**)  Supplementary Table 2
Genes (243): ARHGAP24, IRF4, ZBTB38, CTCF, RUNX1T1, KLF13, POLR2A, PROX1, VDR, THAP11, NR2F1, USF1, HOXB4, ZBTB16, NFIX, MITF, OTX2, NFAT5, MEF2A, ZNF143, ESR2, BARX2, FOXP2, GRHL2, ZIC3, TBX18, NFIL3, ARX, ZFPM2, MRTFA, ETV2, SOX9, HMGA2, FUBP1, DLX1, DACH1, RXRB, POU2AF1, E2F2, TEAD1, KLF10, MYOD1, ZNF350, TBX5, DLX2, HNRNPD, HOXA2, NAB1, PRDM16, SIX2, HOXA5, NR2E3, NANOG, SNAI2, FOXO1, CLOCK, SIX1, ERG, RARG, REST, SOX2, SOX1, TWIST2, TBX3, BMAL1, STAT6, EPAS1, KLF3, ZNF148, ZNF217, NR1I2, E2F8, NKX2-1, NCOR2, GTF2IRD1, HOXC6, TWIST1, NFYA, TBX2, HSF4, AHR, FOXF1, SP3, ELF3, SOX18, KLF6, EVX1, TFE3, OVOL2, MEOX1, SMAD5, E2F7, NR0B1, ZNF304, NFYB, RARA, LBX1, E2F6, SPDEF, SNAI1, CDX2, HOXA9, SOX4, RFX6, TEAD2, PPARG, NR1H4, MEIS1, SRF, POU2F2, TCF3, WT1, YBX1, HSF1, PAX3, BCL11B, HIF1A, HOXA10, EGR3, PAX5, STAT5A, E2F3, EBF1, TAL1, ZEB1, RUNX3, MYC, EHF, ETS2, ELF4, MYF5, LYL1, DBP, FOXC2, SATB1, MEF2C, LHX2, NRF1, TBP, SOX7, SOX12, PAX6, NKX3-2, RXRA, ATOH7, E2F5, HOXB3, ETV4, XBP1, PAX8, GFI1B, ETV1, FOXM1, NR4A2, ESRRB, NFIB, KLF8, IRF2, POU3F4, HEY2, TCF12, TEAD4, ETS1, RARB, CREB1, TCF4, HOXC11, STAT5B, HOXB7, TAF1, FOXK1, AHRR, PAX1, PAX7, USF2, RB1CC1, FOXP3, SMAD3, SPI1, TFCP2, JDP2, EBF2, SP4, LMO2, JUN, TFAP4, PDIA3, ARNT, PBX1, E2F1, PRDM14, MEF2D, HOXD13, IRX1, FLI1, CDX1, TAF3, FOXD3, KLF5, HOXA13, RUNX2, JARID2, NFIA, SIX4, DMTF1, MKX, HEY1, EGR1, RORA, OVOL1, FOXO3, IRF1, KLF2, YY1, KLF4, SMAD2, FOXG1, SALL4, SP1, E2F4, PPARA, MAZ, PRRX2, ESRRG, MSX1, SOX17, STAT3, MYOG, STAT1, CEBPZ, SMAD1, FOXE1, MEIS2, IRF8, KLF15, GTF2I, ZBED6, HES1, TBX1, BARX1, SMAD4, ZSCAN10, NFIC
